Source: Rummagene, which extracts columns of genes from supplementary tables. Genes are given as human symbols even where the study used another organism, and not in the table's order.

Genes (18): ASCL1, CRX, FOXG1, ISL1, LHX2, NANOG, NEUROD1, NRL, PAX6, POU4F2, PROX1, RAX, RCVRN, SIX3, SIX6, SOX2, TUBB3, VSX2
Column: mv-v18-920.nxml--Gene_name
Caption: (Applied Biosystems, Foster City, CA) with SYBR Green Master Mix (Applied Biosystems). Oligonucleotide primers (**Table 1**)  qRT–PCR primersNANOGOCT3/4SOX2CHX10FOXG1LHX2MITF (RPE‐SPECIFIC ISOFORM)PAX6RAXSIX3SIX6MASH1MATH5BRN3BCRXISL1NEUROD1NRLPROX1RCVRNTUBB3

Paper: PMC3335781
